Paper: PMC7106876
Gene lists read by software from the paper's tables and supplementary files (Rummagene). Names were converted to human gene symbols, whatever the organism studied; row order is not kept.

Column: 12885_2020_6728_MOESM1_ESM.xlsx-Table_S1-Table_S1_The_differentially_expressed_genes_in_TCGA_database
Caption: database. RNA expression profiles and clinical survival data of 500 patients were obtained (Table **1**)  Additional file 1: Table S1. Differentially expressed genes in TCGA database
Genes (2236): TXLNB, TAPBP, JAK3, CRISPLD2, MMD, BAX, KRT5, KRT13, ESCO2, CENPH, PRKAA2, NUAK1, HOXB7, MYOZ1, PAQR4, DEK, NCLN, SPHK1, CPSF1, F11R, PLIN5, INF2, ALDH1A1, TMEM52, SORBS2, FANCA, IFIT1, MYPN, PNCK, BAIAP2L1, SDK1, HSPB7, CDK6, ARTN, GFI1, GNA12, DSN1, TSPAN15, SUSD4, STK3, GSDMD, SERINC2, SLC6A8, ACLY, PLAC1, CACNA1S, CERS2, FGFR4, DBF4, BARX2, SLC75A1, C9orf152, APLN, TACC3, PSRC1, SELENBP1, LHX2, KIF14, KIFC3, NAT14, CENPW, SP100, LDHD, SOX12, ASF1B, HLA-F, DNMT3B, NOS1, CHAD, ITGB6, PTTG1, CDCA7, GPT, FYCO1, ABTB1, CBX3, MYL2, SMTNL1, SGO2, IGFBP3, ST6GALNAC2, ERCC6L, C1QB, CD248, LOXL2, ADAM8, ECHDC3, MELK, EMP3, RNASEH2A, ADAMTS7, P4HA2, NR3C2, SH2D5, SGCA, TENM2, SHISAL1, PPP1R12B, ZFP36, IFI27, IFIH1, GDPD3, RAI14, NRSN2, ABI3BP, EXOC3L2, CELSR3, LYPD1, TREM1, MTFR1, NCAPD2, ETV4, ACTN1, FKBP10, CENPA, MYH9, CLEC3B, CERCAM, SLCO1B3, MRGBP, ADAMTS12, ADH1C, TMEM229B, MYOM1, PDK4, BGN, TRAM2, MT1A, TNNC2, ADAMTS14, ACTA1, MOB3A, FNDC1, CLEC11A, COL17A1, KNSTRN, TNFRSF10B, ATIC, MICAL2, CDR2, TMPRSS11A, CGN, ENDOU, EPHX2, ARSI, BAG2, PSCA, C11orf24, VIT, GINS4, LAMC1, RTN4R, RAB31, BATF2, PDLIM7, EMP1, CCDC14, NCCRP1, PPP1R18, KRT78, TRDN, ATP1B3, TNXB, CCNF, FAP, L3HYPDH, HTATIP2, GCNT3, NME1, CHST14, GABRP, ATP6V1C1, HOXC9, JPH2, DIAPH3, LAMA1, SLC25A23, GALNT2, STIL, LRRC2, EXPH5, PHYHIP, PRAME, MRPL13, CDCA7L, RPE65, BIRC5, MRPL47, PLD6, FSTL3, KIF18A, GALNT5, GPNMB, GDF10, DRC9, TMEM184B, RGS4, OLFML2A, HSPG2, CALR, SCD, DEGS2, CTSZ, DEPDC7, MLPH, PROCR, RMI2, HAS2, SERPINB11, LRRC3, GNB5, IGFBP7, PCSK9, ANGPTL1, BFSP1, CDK4, TMEM158, PSMG3, TTYH3, AFAP1L1, COL16A1, SKA2, ACD, EGLN3, DVL3, KLK13, EPOP, TCIRG1, DDIT4, FOXP3, MPP7, RPS6KA1, STC2, LOXL3, TMOD1, TMPRSS11B, EGR1, TRIM54, MAGOHB, TGFB1, SMCO1, BCAS1, PSME2, LTO1, OSBPL3, PIMREG, SLC2A4, OIP5, CLEC7A, SLC16A1, KPLCE, FANCI, LTBP1, SORBS1, TGM3, IFITM3, EPHX3, AGFG2, HOMER3, NFKBIE, ADA, TMEM125, GPX3, CCL2, CHEK2, ABCA8, PLXND1, IL15RA, RELT, EVA1A, NEK6, CD109, CD276, CENPQ, PAIP2B, GSDMB, ACKR3, SERPINE1, TF, DMBT1, FLNC, FANCE, POLR2K, MCM5, DSC1, MMP11, KIAA1549L, SHCBP1, COL1A1, CDT1, STK17A, SPARC, KLHL5, ADGRF1, BORA, CLDN4, SCG5, SORT1, SDK2, AGT, SLC39A4, AEBP1, PADI2, NRP2, CHTF18, FBLIM1, MMP19, HACD3, AATF, CRYM, DHCR7, SPINK5, VAV2, CMYA5, BMF, SAC3D1, SFRP4, KRT36, ASB12, GALNT10, NRIP3, COL8A1, LMF2, CHRDL1, KRT14, PRIM1, CEACAM1, TPBG, GFRA1, APOD, PHF5A, LMNB1, NMI, SLC25A34, HOXC8, IL12RB2, HSPB6, CDCA2, TPX2, PAEP, SPAG5, NCS1, GOLGA7B, STAC2, ARID3A, CCL28, GALNT18, GTSE1, SMIM3, DEPTOR, DCBLD1, MBOAT7, SLC1A4, FAM107A, COL8A2, MFHAS1, PIGX, PML, ADAMTS2, SAMD9, MUC15, POF1B, GGT6, CHST1, PSMD2, ATP10B, GBP6, HOXC4, LOXL1, IFIT2, PLXNA1, FEZ1, FOS, AUNIP, PSMC3IP, PRPF4, TAGLN2, SCARF2, ICAM1, FTL, MET, MGME1, KAT2B, ITPR3, SPDEF, PCP4L1, RHEBL1, QSOX2, FADS2, EMILIN1, RCN3, PXN, SHISA2, ELAPOR1, GUCY1B1, NRAP, LRRC8C, ID4, PDGFA, TPST1, CDKN3, SHOX2, SMTN, H2AC8, SLC2A6, FABP6, FBXO2, C1QTNF6, SLC38A5, TCOF1, HAGHL, ABCG1, SDC3, PPM1L, PERM1, PARP9, CDC25C, TNFSF4, MT-ND6, PPL, NRBP2, E2F1, ENTPD7, CWH43, ATP13A3, ECE1, CSNK1E, PLPPR2, UPK1A, GLIS2, ADAMDEC1, TCFL5, SH2D2A, TNNC1, FOLR1, FAM219A, CYP3A5, CIP2A, SLAMF8, TCF19, BRMS1, BCL2A1, CKS2, CASP14, LRFN4, ADAM12, ADAMTS15, CAPN6, DARS2, CCL20, RHBDD3, HOXA1, OAS3, ATP1A2, SPAG4, NEMP1, GPR161, COL3A1, HOXB9, COL6A1, SCIN, FBXO5, RACGAP1, EEF1A2, P4HA1, CHPT1, SLC7A7, AIF1L, KRT32, AMPD1, NUCB2, CXCL11, CAPN5, ATP2C1, ECT2, SMS, CDCA8, MYO1G, TNFRSF19, MCM8, MMP28, HSPH1, CCL5, GPD1L, MXRA5, VRK1, FOLR3, TOR4A, CXCL8, FXYD1, WNT10A, CD24, KRT16, LAGE3, LIMK1, PAG1, MCM4, PRSS27, PIEZO1, PTK7, CEACAM7, FNDC5, OGFR, DNAH17, EIF4EBP3, ARHGAP4, CBX1, TOP2A, TMEM44, AP1S1, PLSCR1, IL27RA, TRPV3, SLC34A2, MYOZ3, HOXC10, SPRR3, KHDC4, SYPL2, P3H4, BOP1, SFXN3, PLEKHG2, ANKRD2, ANKRD35, CLDN17, ABCC5, SULF1, ITGA3, XRCC3, ANXA9, RRAGD, IGFBP5, CENPF, RBM47, DCAF13, B3GNT9, SMPX, SPC25, CD207, VASP, IGF1R, TMPRSS11E, MMRN1, GRINA, IGFL2, BLNK, NUP107, BEX4, CCN4, BCAT1, S100A7A, TGFBR3, TMC8, CAV1, KRT75, SCARB1, MARK1, PRR15L, SULF2, PEG3, CDKN2A, C1orf216, FABP3, RCE1, KMT5C, EDIL3, IPO9, PITX1, TTC9, ANXA5, IFI16, ATP2A1, IQGAP3, H2BC12, PAX1, CD86, MCAM, PCNA, FOXD1, AQP9, CDCA4, SELL, IRX4, DNA2, IL33, HMGB3, FLRT2, FRZB, KIFC2, SLC25A22, RFWD3, SLC38A7, SLC7A2, MGP, KIF4A, GABBR1, TBL1XR1, PLOD2, PLEKHO1, SDC1, FMO2, LMOD3, LRRC39, CENPN, MAL, LIMA1, COL5A1, MSH6, FANCG, TTPAL, TMEM138, SYNGR3, HPS3, HLA-C, PLBD2, CMSS1, KLHL41, ZWINT, CDK14, HMGA1, NGF, PAX9, SLC44A1, H4C8, NUP62CL, POFUT1, IFI44L, TJP3, XRCC2, PLP1, DUSP26, TNNI1, KLHDC7A, SYNPO2, FDCSP, MYBPC1, TGFB3, NCAPG2, MYL3, PGGHG, APOL1, DEPDC1, NFIX, H2BC11, C1QTNF12, NLRC5, PLK1, PLEKHB1, CD70, PYGL, LYNX1, EPHB4, SLPI, CYSRT1, GATM, TGFBI, TREM2, CALU, FADS1, GGT5, RPA3, MND1, ORC1, PXDN, KCNJ8, TAF2, LHX5, SLC28A3, KRT24, KRT23, MAOB, CTXN1, COLGALT1, KRT6A, WNT7B, FTH1, EN2, CEACAM19, ADAM19, DOK3, TMPRSS2, MYO5A, H2BC17, PBK, CLSPN, PRR4, CTHRC1, SACK1H, KIFC1, YWHAH, OSR2, MTCL1, CAD, BICDL2, KLHDC7B, CP, IRF3, B4GALNT1, PLIN1, SCRN1, C18orf54, ODF2, CTSV, SHMT2, HAVCR2, AQP7, TMEM263, PIF1, ALDH3A1, KRT9, CTLA4, FZD2, CCL11, SLC16A6, EXT2, IGF2BP3, ICAM5, HOXD13, GREM2, CALD1, COXFA4L2, APOE, TYMS, APBA2, GLIS1, KCTD17, LURAP1L, WNT2, LUM, DLX1, SLC1A5, NR4A1, IRF6, CSPG4, PRSS23, CENPI, GSDME, CENPE, ACTL6A, PRPS1, FBXL6, HTR7, ZMYND19, KIRREL1, THBS2, IFI44, TRNP1, OCLN, KRT7, MAPK11, CA9, PLEK2, BCAM, TNFRSF4, C1S, ENTR1, ISLR, CCDC88A, C16orf89, SKA3, NDE1, CDCA3, DDX60L, SLC5A3, NCF2, IFIT3, IGF2BP2, ITM2A, FANCC, RIGI, PEBP4, P3H1, STAC3, TNFAIP3, H3C4, AQP5, CRAT, DUSP9, HOXA10, CFAP251, TK1, PLCG1, PRELP, NUP155, AMTN, CLCA4, TSPAN8, CTSK, CHPF, OAS2, BMP3, TMEM97, MFSD6L, MAB21L4, CNPY3, MAD2L1, EHD2, POSTN, NDOR1, TAP1, ACP5, GPX8, HAS3, RCC2, KLHDC8A, STX1A, DCLRE1B, PTHLH, RAB11FIP1, CYP2C18, CAVIN3, SLC13A2, TINAGL1, TMEM45B, ADAM10, MT-ND5, LDOC1, BRIP1, TIPE1, TWIST1, RPS6KA4, SLC5A1, TCAP, TRMT112, NDC80, OTOP3, TMSB10, SGPP1, PRC1, BOC, CPEB3, SPRR2G, CELSR1, CKAP2, GOLIM4, TBX2, LPO, FPR3, CMTM3, OASL, VEGFA, PSMB9, COL6A2, SHROOM3, LRR1, PLA2G2A, DEPDC1B, RBM24, KLK12, NUSAP1, MCM3, EXT1, PRH1, IGFL3, ARHGEF10L, FJX1, IRAK1, KRT4, MFAP2, RTKN, BRCA1, ACADSB, SPINK7, ARAP3, ELF3, EYA2, CCL3, SLC25A4, CDH3, H2AC11, TCF3, SOX4, APOL2, XCL1, GAST, CHML, SLC39A6, FUT3, POC1A, MICB, PAFAH1B3, FADS3, RFLNB, SPINDOC, DSE, C6orf141, EXOSC4, NUF2, CKM, RIPK2, STAT1, YEATS2, SLC11A1, GSTA1, PRKDC, LPAR2, PRELID3A, HELZ2, MANSC1, TPRG1, SKA1, UNC45B, HPGD, HRC, FAT1, SRL, JAG1, AQP3, RFC4, PNMA1, KNTC1, TEAD4, PEDS1, SEMA4F, WFDC12, LIMD2, ABCC1, PCDH1, FAM111A, RPL3L, H2AC13, MTHFD2, CHST2, TEDC1, MYOT, STX19, CAV2, PRSS3, ZNF469, RRAS2, RHBDL1, FKBP9, TFAP2E, ZNF114, DGUOK, ZNF844, CDK18, ULBP2, DDIT3, TUBA1C, RAC2, FCGR3A, IL36G, JPT1, CYP27C1, LRG1, SERPINB1, LAYN, NDRG1, CLMB, PCDH17, MX1, NUDCD1, CBLB, APOC1, NPBWR1, PCLAF, GJA1, GABRE, PYGM, SCGB3A1, HK3, CAMK2N2, C3orf52, ASAP1, MSMB, SCD5, TRPV2, ANO5, C5AR1, HSPB8, TRIM63, NUDT11, MYBL2, CBX8, GPT2, CDR2L, CCNL2, GNPDA1, NPW, XAF1, NEBL, IL34, TROAP, SIAH1, CRNN, RAC3, RPP25, MX2, CMA1, EMILIN2, ICOS, MOGS, DLL4, ALDH1L1, NRG1, B2M, SQLE, GMNN, ARPC1B, MYOM2, SLC7A11, KIF20B, TRIB3, GUCY1A1, SLC16A3, ATP6V0A4, CTPS1, IL1A, USP18, DKK3, SFN, ARSJ, ADM, TXNRD1, COL1A2, TPCN2, LARGE2, CDC6, ENO3, GAREM2, FCGR2A, EIF4EBP1, EPCAM, LTF, C12orf75, PLOD1, THEMIS2, CENPU, TIMELESS, DNMT1, DSG2, NREP, CXCL17, CDK5R1, CDH11, SLC52A2, ABCA12, CDK2, TGIF1, RRAS, PGF, EDEM2, GPSM1, GMPS, IL1B, SH3BGRL2, IRF7, PFN1, NT5E, CGNL1, APOBEC3G, TNFSF9, SKP2, BMP2, PFKFB4, UBXN7, STX2, POGLUT2, MELTF, CYP27B1, ESM1, PPP1R14B, TMEM204, ID3, TUBB, SCARA5, KRT17, NPPC, CLPTM1L, PLAC9, DDX39A, GPR4, COL4A5, MMP9, RCOR2, TP63, PABPC1L, SKIL, MISP, KIF2C, CCNA1, MARCKSL1, TUBB3, HES2, DHX58, PLIN4, ZFP64, ECE2, ZDHHC8, UCN2, STK10, COL12A1, PTPN12, ADH1B, CRACDL, CENPL, PDCD1LG2, XIRP2, PRF1, LFNG, BICD1, MST1R, RAB20, FAM3D, HOXD11, NOP2, CRYAB, NID2, HORMAD1, COL10A1, APOBEC3B, TMEM200B, SUGCT, KCNE4, MEX3D, SLC36A1, LAPTM4B, H2AZ1, MACC1, POLR2H, BCAS4, CNPY4, SLN, ULBP3, COPZ2, PLA2G7, ARHGEF39, CCM2, COL13A1, TBC1D31, LTB, TGM1, KIF22, CD300LF, H2AX, ZNF618, NASP, UHRF1, ZNF707, CCDC8, RAB34, GDI1, STARD4, SIGMAR1, CILP, PDLIM3, POLD1, HOPX, CENPK, ECRG4, COL22A1, KHDC1L, AADAC, TOP1MT, ACP3, IFI35, RNF168, EZH2, NMB, MEIS3, MMP13, ZG16B, CDC25B, KLK11, DDIAS, ATAD5, PDGFRB, PSMB8, PSMB3, ADTRP, TCP11L1, TP53I13, ASNS, SERPINE2, PCED1B, ITPKA, LAMB1, SLC4A3, MDK, RUNX3, CHEK1, ARHGAP11A, CDH24, DTX3L, IFITM1, CDC45, FIRRM, GPRIN1, SLC25A36, SLURP1, CLIC5, IDO1, CCNP, PANX1, MFAP4, SFRP1, AOX1, MMP10, CLDN8, CLDN10, AP5Z1, CTSL, BUB1B, PDIA5, HPRT1, SCARA3, ACTN2, PKIA, MTFR2, PKMYT1, PLEKHG4B, SPON2, STIP1, LRP12, RELB, FCER1G, MARVELD1, MAPT, ENPP4, RGMA, PSMB2, THY1, SEMA7A, F2R, ADCK5, CPNE1, GREM1, TENT5B, MMP17, SPOCD1, DERL3, GANAB, AGTRAP, JOSD1, DNM1, POLA2, SLC27A6, BBC3, ITM2C, PKP1, FERMT1, TMEM92, NAV1, NKD2, SLFN11, NTM, FST, NRM, APP, CIT, CYP4F12, SNRPA1, FAM89A, NEK2, IGFBP6, SYDE1, MCM7, CSGALNACT2, KRT33A, RGS19, WDR91, BEX3, PPT1, STRA6, CEACAM6, FNDC4, MYO1B, DBF4B, PHYHD1, INHBA, EDDM13, PLAC8, FN1, ABO, MATN3, FOXRED2, CEP131, PLK4, IRF9, RNASE10, GFPT2, TMEM38A, H2BC9, ADPGK, CYP4F22, LSR, UGT1A7, GNA14, CALHM6, IQCJ-SCHIP1, RASGEF1A, RAD51AP1, ITGAX, YKT6, IL2RA, MYBPC2, PVR, EME1, SLC20A1, ULK1, MAP4K2, TMEM39A, TENT4A, BTN3A2, DAPL1, MYADML2, OLFM2, SLC25A32, IFI27L2, CKMT2, NLGN2, ARFGAP1, MED15, NAGS, NRG2, BMP1, DKK4, MYZAP, FCHO1, HOXC13, COL5A3, HELLS, STC1, CDC20, HOXA11, PDIA6, MAN1B1, SYNDIG1, ADAR, STEAP1B, ASPM, FBP2, MYO5B, TNS4, CHAF1A, FKBP14, PHLDB2, SEC61G, KIF26B, TCEA3, ENAH, SYT8, PDIA3, CFTR, POLQ, TRIP13, CLSTN3, CA3, TIMP4, ANP32E, MMP12, HOXC11, COL5A2, BAK1, FITM1, ST6GALNAC1, IGSF9, B3GNT4, ETS1, CYP4X1, GINS1, MANBA, SAMD5, RANGAP1, LAMP3, CSRP2, TNFAIP6, GSTO1, CBX2, SCNN1D, ARHGEF1, VSIG2, CHPF2, HERC5, SAPCD2, TIGIT, VSIG8, RANBP1, MSANTD3, KIF18B, SEL1L3, TOPBP1, PLAUR, DLX6, PDGFB, WFDC2, KYNU, COTL1, CENPO, AURKA, LY6K, CARD11, HLF, PMEPA1, DRAM1, CGAS, KIF23, IGF2BP1, MIIP, ZNF367, NETO2, LBH, PTDSS1, ACKR1, HIP1, ERFE, COL4A2, PIM2, CCNA2, PPP4R4, PGM5, GLS, FGD6, H3C10, HEY1, WNT7A, CLMP, SMIM5, LY6E, PRIM2, CAVIN2, DTL, CTTNBP2, FXYD5, TDO2, C7, TYMP, KIF3C, ORC6, TRAIP, SACK1A, UBL3, CNGB1, C1QTNF1, IL36A, PI16, RBL1, ZBTB7C, RORC, GRP, SLC52A1, ALPK3, ERF, MB21D2, CNTFR, DIPK1A, SPP1, FOSL1, ACOX2, FAM241B, HLA-A, GDPD2, ISG15, TM7SF2, GNAI1, ETV7, DLX2, P3H2, MSC, CYRIB, FIBCD1, PROM1, LAMC2, GLI3, CCSAP, HMGB2, MUC5B, PCGF1, ADAM23, DES, SLC17A9, CRTAC1, CCNE1, ENO1, DUSP1, TAF1A, PPP1R35, IGSF8, CNTNAP2, MINPP1, SULT2B1, CYBC1, SCNN1B, SLC39A13, PTGFRN, VKORC1, ADH7, PLEKHA7, PLOD3, PILRA, IL20RB, HSPBAP1, CDCA5, MUC21, LTBP2, COL4A1, WARS1, CAND2, PAPLN, KRT6B, LCE1F, H4C9, BTN3A1, ARL6IP6, COL18A1, SNRPB, TNFRSF9, KPNA2, MCM6, CCNB2, DONSON, CCDC24, XXYLT1, CH25H, RFTN1, PLEKHS1, KIAA0930, ACER1, LILRB2, IL4I1, OLR1, SHC1, CXCL10, STEAP4, HOXD10, CFD, SPINK6, SNAPC1, MYO10, SERPINA1, PCDHGC5, TLE2, NCAPH, PPP1R27, LAMP5, SYNM, CHST3, RHCG, NID1, KLK14, KLHL38, RHEX, HMGA2, CLIC4, ZBP1, ATP6V1C2, GALNT6, PRR9, RRM2, HLA-B, SLC1A1, SLC16A9, MFSD12, TMEM45A, CCT5, MYH2, ERVMER34-1, GAS7, SDS, DCUN1D5, RAET1E, PPFIA1, FZD6, CTSC, ZWILCH, HROB, AMOT, ZNF532, FMNL3, FANCB, NUTF2, RASD2, MZB1, ALOX12, H1-10, XPR1, CKS1B, NCAPG, PTPRZ1, PPP1R14C, BID, MTBP, LSG1, FUT2, RNF222, BUB3, SCNN1A, PI15, CORO1C, HS3ST1, IL7R, RHOC, DCBLD2, OLFML2B, MYO5C, EMC1, TTN, ENO2, PARP10, CASQ2, HENMT1, KNL1, SLC3A2, CARD10, CEP55, NSD2, CSF2, ANKRD1, FAM91A1, UCHL1, PBX1, DEFB1, DLX5, ADCY3, MUC4, TSPAN10, JAG2, ENTREP1, STON2, RAD21, CPNE7, TESC, BTC, RAD54L, ATP12A, TUBG1, HKDC1, DUSP6, ACOT9, KDELR3, HTRA3, IBSP, BLOC1S3, LPCAT1, CHIT1, KIF11, RFC2, RPL39L, CLU, COL9A2, EXO1, OSCAR, SLC7A4, FBXO41, TONSL, CAB39L, MUC20, PACC1, DPF1, NFE2L3, RFC3, PIGR, TGIF2, TICRR, PRR11, FAM149A, UBE2C, EPHB2, FAM3B, COQ8A, AIM2, VWA2, S100A1, FSCN1, RPN1, PARP12, HMMR, MDFI, ASPHD2, IGLL5, TEAD2, FAM167B, GALNT12, FAAP24, AXL, VCAN, KAT2A, SIGLEC12, SLC19A1, PARP14, GGH, GPR39, CILP2, ATAD2, TENM3, LMO7, MLIP, MYOZ2, COBL, OGN, USP2, DTYMK, AGR2, ZNFX1, HES4, CEP72, RSRC1, GOLGA8A, GPR87, IKBIP, EN1, TM4SF19, PTPRK, ANKRD13B, ANO1, DNASE2, ANLN, ELF4, PLAAT1, TMEM132A, MTERF3, CYP2J2, FOXM1, LAMB3, SPATS2, RBP1, C1orf74, PCED1A, HIF1A, DPY19L1, MMP7, PYCR2, C15orf62, SLC12A8, ITGA11, LOX, MDC1, EVA1B, SMOX, GULP1, LCN2, CHST7, SPTSSB, WFDC5, SLC39A14, HAUS8, ZIC2, CPXM1, PPP1R1A, TEDC2, OBSCN, HSP90B1, TRAF1, ANTXR2, PLVAP, TAP2, C1QL1, S100A2, TXNDC12, GBP5, LMNB2, HJURP, FOXS1, IL18BP, C1QC, RTTN, CREG2, TRIM59, KDM1A, MYLK3, NOX4, PPARG, ADPRHL1, MMP1, DPM2, DDX11, HLA-G, TSHZ3, HLTF, CIDEA, STMN1, CAVIN1, SLC6A1, YDJC, CCT6A, GALNS, FAT2, TMEM106C, LEMD1, LYZ, RTP4, IL11, GJB3, CKAP4, EHF, ZNF697, PRR5L, SCEL, SGO1, ABCA1, FOXA1, SPRY4, SLC9A4, CD151, FABP5, A2ML1, MYO9B, LGALS3BP, LMOD2, KLF7, EFHD2, KRT84, CLIC3, ARL6IP1, SOD3, BCL2L12, MGST1, CSRNP1, STEAP1, CLIC6, TRIO, SOCS1, APOBEC2, SPNS2, SFR1, AFAP1L2, FUCA2, PHKG1, VWA5A, CA2, EXOSC2, MAD2L2, MEAK7, SLC16A7, ODC1, FBN1, FOXC2, ITGA5, BSPRY, MYH7, PFN2, LCE3D, IMPDH1, FOXE1, COL27A1, ROR2, FNDC3B, GPD1, RECQL4, NEB, PTGS2, CLSTN1, CNFN, SENP5, PRB3, RUVBL1, EPS8L1, CHST15, CLCA2, LMOD1, CD320, HOXD8, PIK3CD, LILRB4, LIG1, CIBAR1, EFNB1, SPATA18, S100A7, CXCL13, ATP13A4, PSTPIP1, HOXD9, COL4A6, AZGP1, PLXNA3, SNAI2, CES1, OSMR, CIMAP2, PLAU, BST2, PTK2, SLC6A2, LAG3, MOB3B, OAS1, MAMDC2, CXCL1, NELL2, FCER1A, ASCL2, SLC66A1, PDPN, LRRC8D, NUP62, ANGPT2, SYNGR1, RAD51, PRNP, HAPLN3, ASPHD1, CHN1, PADI1, PRTFDC1, PYCR3, ADAMTSL2, PPP1R3C, SAMD9L, MFGE8, HASPIN, IKZF2, FBXO45, FHOD1, FOXL2, PYCARD, SPOCK1, ITGAV, SMC4, GRIN2D, MYL11, TFF3, GBP1, NPNT, DUSP14, DPT, GLIPR1, LAMA4, EIF2AK2, BLM, SCO2, KIF20A, PCOLCE, CAPN14, VOPP1, RGS20, C2, ICA1, P3H3, TTK, HSD17B6, CKAP2L, CSAG1, TNNT3, HLA-DOB, CST1, MORC2, TNFRSF18, LAMA5, PTN, BNC1, WDR54, TRIM55, EGFL6, LASP1, ASPRV1, MLF1, TNC, KREMEN2, NUDT1, COL11A1, SPC24, UAP1L1, SMC2, RECQL, ABCD1, ANXA1, PLPP4, CMPK2, CDC7, GNLY, GOLT1B, CFL1, ABL2, SH2B3, RDH16, U2SURP, DDIT4L, FCGBP, PDE7A, CEACAM5, RSAD2, PFDN2, AURKB, MAGEA4, LPAR3, RBP7, EDARADD, XYLT2, ITGA1, TLR2, AMIGO2, PPARGC1A, S1PR5, TMTC3, NIPA1, KLF15, HAP1, LAMB4, CXCR2, CHSY3, RAB29, FAM25A, SLAMF9, ALG3, B3GAT3, MCUB, COL6A3, GPR176, DCAF15, UBE2S, CXCL12, ITGA6, GLA, COX7A1, MKI67, IL32, RPTN, CD7, PCDH7, UBE2L6, CRISP3, DNASE1L3, BASP1, BARX1, MT1F, EGFR, VSIG10L, SLC7A5, ACVR1, SEMA3C, HEYL, TRPM2, GPR153, ADISSP, TRAF2, ELF5, CALB1, SCN4A, KHDC1, LIMCH1, MED10, IGSF3, CXCL9, TMC5, AGRN, ZIC5, UPP1, NDRG2, NICOL1, TCEAL2, SVIP, PHF19, ZP3, PAK2, SOX15, RENBP, BMAL2, GNGT1, NCBP2, SAE1, HOXC6, GPX7, DDX60, THSD4, HSF1, GPR158, FAM111B, BPIFB1, FBN2, SIRPA, MMP3, SNX10, CIMIP2B, ZNF281, DLGAP5, CDK1, SYNPO2L, POLE2, SASH1, OSM, JADE2, BPGM, SLC38A3, LRRN4CL, CEMIP2, SGCG, C6orf58, KRT76, COL7A1, FEN1, UBE2T, HTRA1, LHFPL2, MPP3, FMNL2, CYP4B1, PPP1R1B, DIO2, TP53INP2, CLDN3, FUT6, MCM10, GTSF1, F2RL2, ACOT7, IER5L, IL24, FOXL1, GPR68, SLC15A3, TOX2, SLC7A8, CCL18, VEGFC, LAMA3, BUB1, RFC5, MXRA8, TGFBR1, CHST11, CCNB1, SHFL, CASK, CHI3L2, CYP11A1, CASQ1, MIF, CRCT1, C1QA, MYH10, BAIAP2L2, MMP2, RNF225, CLEC10A, MTHFD1L, BRAT1, KIF15, RAB32, LRP8, GINS2, FOSB, VMP1, MGLL, EPSTI1, ZBTB16, HES6, LGALS1, TMT1A, EIF5A2, PDIA4, RASL11B, SMTNL2, PLN, GZMB, FABP7, FLNA, MB, SNX31, LRRC15, TNNI2, TCEAL9, EXTL1, TUBA1B, SH3PXD2B, MED30, NXPH4, FADD, EPB41L4A, KRTDAP, PLEC, WDR72, TGFB1I1, OCIAD2, MYH11, FOXF2, IFI6, SEZ6L2, SERPINB2, DNAJB11, STAT2, FHL1, NEFL, MAML3, GNG8, TGM5, MSN, SERPINH1, TCN1, MYH14, SH3BGR, ASPN, GPC1, WDR53, APBB2, SLC26A6, SAMD1, TFRC, APMAP, LYPD2, CDC25A, CLCN2, XIRP1, PADI3, MASTL, BNIPL, E2F7, AJUBA, USB1, P4HA3, MIS18A, KRT3, PROC, DKK1, THSD1, WDR76, NUP85, SLC2A1, TNFRSF25, WDHD1, DSCC1, LDB3, PTGDS, GZMA, CHL1, TMC7, MEST, MAZ, TNFRSF12A, MMP14, CENPM, H2BC5, GJB4, TSPAN9, CCDC77, MCM2, NEIL3, FOXK1, ITGB4, AP2M1, TNFSF10, PLEKHA6, GJC1, PGCKA1

Column: 12885_2020_6728_MOESM3_ESM.xlsx-Additional_file_1Table_S3-Table_S3_The_genes_related_to_HNSCC_in_OMIM_database
Caption: data of 500 patients were obtained (Table 1). Among them, clinical prognosis data of **3**  Additional file 3: Table S3. HNSCC-related genes in the OMIM database
Genes (38): TP63, PSENEN, ST7, CSMD1, SMAD4, FBXW7, PHF21B, GJB2, ING1, CIP2A, APOBEC3B, TNFRSF10B, CDKN2A, TP53, TNFAIP8, TIPARP, CTTN, PTEN, CXCL14, SERPINB3, GPC5, SERPINB4, NOTCH1, FHIT, PTCH1, LY6K, FGFR2, HRAS, TMPRSS11E, MANF, BAGE, PLK3, ING3, TCF21, CTAG1B, CERS1, LZTS1, UBE2Q2

Column: 12885_2020_6728_MOESM5_ESM.xlsx-Additional_file_1Table_S5-Table_S5_The_candidate_hub_genes_in_turquoise_module
Caption: genes KIF18B, BUB1, BUB1B, KIF4A, and EXO1, in the turquoise module (connect threshold > 0.2**5**)  Additional file 5: Table S5. Candidate hub genes in the pink module
Genes (37): KLK13, SERPINB3, SPRR2G, SPINK5, NCCRP1, SPINK7, LYNX1, S100A7A, PRSS27, CNFN, WFDC12, HOPX, PRR9, RNF222, FAM25A, KRTDAP, CYSRT1, KLK10, SULT2B1, TGM1, LYPD2, SERPINB4, A2ML1, CRCT1, EPS8L1, SLURP1, S100A7, CYP4F22, KRT16, KRT78, GJB2, SCEL, KRT6B, VSIG10L, KLK11, LCE3D, CLIC3

Column: 12885_2020_6728_MOESM2_ESM.xlsx-Additional_file_1Table_S2-Table_S2_The_genes_related_to_HNSCC_in_NCBI_gene_database
Caption: were available. According to the threshold of |logFC| > 1 and P < 0.05, **2**  Additional file 2: Table S2. HNSCC-related genes in the NCBI Gene database
Genes (400): TPBG, CKAP5, ITGB6, CCN2, GPBAR1, SMARCA2, FBXW7, ATP2A2, ING4, IRS1, GALR2, ADH1C, CDK5, ITGA3, FOSL1, SIRT7, JMJD7, KLK10, CLU, GSTM1, PSENEN, CDKN2A, MKI67, PXN, CAMP, RAB25, SERPINB13, PTHLH, E2F2, CYP1B1, IGFBP3, ARID1A, DDC, CXCR4, EXO1, ANGPTL4, SOX4, RAC1, GLI1, PDCD1LG2, SKP2, VASH1, SERPINB4, TERT, TIMP1, ACHE, PARP1, SST, YAP1, EZH2, MTHFR, MSH2, NOX4, SESN1, GAGE1, SERPINB2, HBEGF, EPOR, ATP2A3, HPSE, CYP1A2, RASSF1, POU2F1, NT5E, STK11, NOTCH1, CEBPA, RET, GPD1L, GNA13, MAML1, SRPK2, SPHK1, ARHGEF12, FUT4, TRA, STC2, RIPK1, NME1, SRC, MMP1, PAFAH1B3, MAGEA4, CCL2, SPP1, OGG1, ANO1, NR1I2, BRAF, GALR1, CDC25A, TIMP3, TMC8, KIR2DS5, KRAS, BIRC5, RUNX2, WT1, KLRB1, GSTT1, CYP1A1, ERCC1, CTLA4, TWIST1, NEDD9, MMP3, DDR2, CAV1, HGF, THEM4, ITGA5, CTNND1, CA9, PIK3CA, PKP1, MTDH, GSTO1, SPOCK1, INHBA, NOL4, SERPINB3, KIT, BDNF, SMR3A, BHMT, MRC2, XAGE1A, SLC2A1, IL24, PWP1, MMP9, TRIM24, MMP10, RHOC, LTBP2, STAT1, VIM, SMAD2, CD40, BIRC2, MTAP, FAT1, ZNF195, NLRP3, CCR7, ELMO3, BAG1, AKT1, MSH3, CCND1, NEU3, TNF, ACKR3, RAF1, MTOR, HMGB2, SEMA4D, WWOX, VEGFA, CDH1, HOXD11, MED15, SBF1, MMP2, TYMS, CYP2E1, RELA, PREP, E2F1, KIR3DS1, CD34, CD40LG, CBL, IL1A, CTTN, CD3E, MMP12, ING2, IL32, DKK3, EBAG9, ERBB3, CRP, AHR, MGMT, ANXA2, PLEC, CSF1, MYBBP1A, MME, RXRA, PRAME, ALDH1A1, CD44, DNMT3B, ING5, RIGI, TNFSF12, XRCC3, ELAVL1, IQGAP1, PTMA, HK2, PTEN, ATG12, IL10, SIRT2, TMC6, RB1, NRP1, DDIT4, REG1A, KCNH2, FLT1, NCOR2, NFYA, ERBB2, RPS6KB1, SOX2, HIF1AN, ANPEP, TPX2, ALDH2, PITX3, IFI27, PLCE1, KPNA2, DICER1, HMGB1, SSTR1, SOCS3, LCN2, TCF21, PROM1, AHSG, FGFR4, TUFM, HNF4A, TLR3, CCNL1, FBXO4, SH3KBP1, HLA-G, PTGES, NEIL1, LRG1, MAPKAPK2, CXCL12, IL6ST, IRX1, MAPK1, TP53, S100A4, CBR1, ERCC4, HIF1A, KRT10, NINL, CADM1, NTRK2, TMSB4X, IL33, LOXL4, TP63, LIMD1, KDR, PPFIA1, FADD, POU5F1, FGFR1, BCL2, GAL, KIF11, CD4, ACTL6A, ARG1, DLEC1, SIRT5, SET, MYC, BIRC7, RCHY1, SIRT1, SSB, FOXP3, MICA, PIK3CG, CRYAB, VDR, SOD2, JUNB, MET, BLTP3A, EPHA2, FGF2, SMAD4, ERCC2, MAPK9, MDK, MAPK14, MAPK8, PML, F3, CTNNAL1, NANOG, LOXL2, SIRT6, TNFSF11, PPP1R9B, SH3GL2, EFNB2, CDK4, TGFBR2, BSG, KLF4, ESR2, EGLN1, MYO1B, TRB, CAMK2A, NBN, CDKN2B, PLA2G4B, IL6, PPIA, XRCC2, PDCD1, LETM1, PTPRC, SLC5A8, ADAM17, MLH1, TP73, DAPK1, ATF2, DTX1, EPO, HOXD10, TFAP2A, IFNA2, SNAI1, MERTK, LCP1, SIX3, TGFB1, CCNE1, PTPRZ1, SLC19A1, FHL1, AP1G1, REG1B, FXR1, EGFR, GSTP1, FAS, KPNB1, TIMP2, ANXA1, CDKN1B, CD163, ALCAM, RAN, AXL, IFNB1, COL1A2, NLRX1, NFKB1, GSTO2, PAX5, KIR2DS1, CDK9, TNFRSF10A, PTGS2, PTPRD, BAX, ZFP36, XRCC1, RPS6KA3, SLC1A5, ADH1B, HMGA1, DSC1, CD274, ALOX5, CDKN1A, KLK6, CFLAR, RAD51, FOS, PPP1R13L, CTNNB1, MMP13, NAE1, DSG1, VAV2, CASP3, STAT3, ITGB1, ENPEP, EBF3

Column: 12885_2020_6728_MOESM4_ESM.xlsx-Additional_file_1Table_S4-Table_S4_The_candidate_hub_genes_in_turquoise_module
Caption: define the hub genes; 89 genes, including the top five genes KIF18B, BUB1, BUB1B, KIF**4**  Additional file 4: Table S4. Candidate hub genes in the turquoise module
Genes (88): BUB1, GINS4, LTO1, PBK, CCNB2, H4C9, NEIL3, CENPF, TICRR, PRC1, ZWINT, KIF18B, STIL, FAM111B, MELK, ZWILCH, KNL1, NCAPH, TTK, MCM10, KIF18A, MKI67, HOXD11, BRIP1, DBF4, CCNF, NUSAP1, RACGAP1, CEP55, KIF11, PLK4, ERCC6L, TPX2, FANCI, RRM2, ANLN, KIF20B, AURKA, KIF4A, BRCA1, DTL, EXO1, CDCA8, CENPI, OIP5, DDIAS, DEPDC1, ORC1, DLGAP5, SKA3, GINS1, HJURP, CDK1, CIT, SGO2, NUF2, HASPIN, POLQ, ASPM, ESCO2, PLK1, FADD, HMMR, NEK2, KIF15, CDC6, NCAPG, HOXD10, IQGAP3, CCNB1, LMNB1, SKA1, TOP2A, DEPDC1B, H2BC12, CKAP2L, WDR76, CDC25A, KIF20A, BUB1B, CDCA2, KIF23, CENPE, PRR11, CCNA2, ARHGAP11A, SGO1, KIFC1
